Paper: PMC13569812
Source: Rummagene, which extracts columns of genes from supplementary tables. Genes are given as human symbols even where the study used another organism, and not in the table's order.

Column: v1.xml-Table_2-abbreviation; 44313_2026_164_MOESM1_ESM.docx-0-Exposure; 44313_2026_164_MOESM1_ESM.docx-1-Exposure; 44313_2026_164_MOESM1_ESM.docx-2-Exposure; 44313_2026_164_MOESM1_ESM.docx-4-Exposure
Genes (24): CSF3, CCL7, KITLG, IL17A, IL13, HGF, CCL5, CRP, IL6, IL5, CXCL9, CCL2, IL4, CCL27, CXCL1, VEGFA, MIF, IL1RN, IL7, IL10, IL18, TNFSF10, IL2, IL9

Column: 44313_2026_164_MOESM1_ESM.docx-3-Exposure
Genes (23): IL7, IL6, IL9, CXCL9, IL17A, KITLG, CCL5, CCL2, CRP, MIF, IL18, HGF, IL1RN, CCL7, TNFSF10, VEGFA, CXCL1, IL13, IL4, IL5, IL2, IL10, CSF3
